Paper: PMC10873296
Gene lists read by software from the paper's tables and supplementary files (Rummagene). Names were converted to human gene symbols, whatever the organism studied; row order is not kept.

Column: 41698_2024_518_MOESM2_ESM.pdf-1-Unnamed_1
Genes (16): SMARCA4, BRCA1, CHEK2, KRAS, SUFU, RAD21, SETD2, ATM, MTOR, NRAS, PTEN, BRCA2, NOTCH1, HRAS, PBRM1, MYC
